Paper: PMC11666526
Gene lists read by software from the paper's tables and supplementary files (Rummagene). Names were converted to human gene symbols, whatever the organism studied; row order is not kept.

Column: fimmu-15-1456209.nxml-Table_2-Gene_symbol
Genes (7): ATP2B3, KCNE4, NANOGNB, TAS2R46, TSPAN7, UBQLN2, USP40
